Gene lists read by software from the paper's tables and supplementary files (Rummagene). Names were converted to human gene symbols, whatever the organism studied; row order is not kept.

Genes (10): ADRA2A, ADRA2B, ADRA2C, CYP2A6, GABRA1, GABRA2, GABRB2, GLRA1, UGT1A4, UGT2B10
Column: DataSheet1.docx-2-Gene; DataSheet1.docx-3-Genes
Caption: Click here for additional data file

Paper: PMC9301121
